Gene lists read by software from the paper's tables and supplementary files (Rummagene). Names were converted to human gene symbols, whatever the organism studied; row order is not kept.

Genes (105): LYRM9, MICAL3, TMEM129, GNAL, CLPTM1L, CD4, CCL2, BBIP1, CRYGS, OPHN1, CAMKMT, CWC27, ZNF189, COL27A1, FBXL12, MED7, KCNK5, UBE2E2, DBNDD1, ETV6, CASQ1, ACTL8, CYP2D7, TOMM34, H2BC5, AFF4, PMEPA1, CXCL5, TBC1D12, TBC1D19, FHL2, STXBP6, PGBD2, MTHFD1L, C16orf46, PAICS, AEN, IGF2, AKR1C3, INPP4A, RAPGEF5, SLC25A3, BCAM, TMEM238L, C1orf105, SEC24B, MGAM2, FHIP1A, CDYL, L2HGDH, COX6B2, CNNM2, SARNP, ITGB1BP1, ZNF599, MDH2, TBL2, TCAP, SLC41A2, LGI4, LOX, CLDN20, DYM, TGIF2, CXCL8, GNL2, LRFN4, ARL14, BHLHE41, FEZ1, TRIOBP, RASSF9, ADTRP, WDR12, POU2F3, EDA, NF1, ANKRD26, CD55, RBCK1, MMP1, CYP3A5, ARHGAP40, CLEC16A, SERINC4, UTP14A, CXCL10, SLC26A2, RPS29, MMP13, CAV1, FAAP100, TRIM15, TSLIG2, HBA1, ARL2BP, SAA2, LRP2BP, VPS37B, HNRNPF, RAPGEF2, TRADD, KCNK10, TRIM5, ANKRD52
Column: mmc1.xlsx-Table_S1-Unnamed_1

Genes (406): ARFGEF2, TPP1, EREG, CLPTM1L, GPS2, IPO7, HSPA1A, BORCS7, DSP, COXFA4, C2orf72, PTRHD1, MT-ND5, NCOA7, EIF5B, GDI1, TAF1D, SPCS3, ATP2A2, TPR, ARL14, ARF6, RPS10, MRNIP, COX5B, PERP, ABCF2, CHMP4B, BRF2, GADD45GIP1, YRDC, DNTTIP1, CYB5B, RBM8A, ZNF703, GAMT, PPID, GLUD2, FAH, CXCL8, AREG, LAGE3, MRE11, MCM5, ANO9, SF3B4, RPS3A, MMP1, HGH1, MPZL2, MYO1E, H4C11, H4C8, MRPL22, H4C15, LMAN1, MRPS6, ZFC3H1, TCF20, RPS27A, SLC9D1, ARID1A, MMP10, CTSZ, APOD, KANSL2, ZFP36, MAT2A, NPM3, DRC8, CLIC4, ETFB, LSM12, NOPCHAP1, DHRS13, APLF, RPS21, CCDC6, JUN, MTLN, HSPA4, PTGS2, UBE2Q1, PATZ1, DTD2, H2BC17, MELTF, RPS23, CDCA4, THAP11, TMEM203, OSER1, TRIAP1, RAB7A, PSMD8, RPS26, TRIP13, TNPO2, SPRN, ID1, TMPRSS4, MOCS3, RRAGA, MT-ND6, PIK3CA, SNAP29, ANP32B, TIMM50, KLF3, ACTL8, MAK16, PSMG3, DDX10, BCDIN3D, HSPE1, PCNP, AASDHPPT, PRR11, C6orf132, MUC13, PSMA2, MRPL3, H4C12, MMP14, DNTTIP2, TRIR, PRSS12, RSL1D1, H3C7, GDF11, ETV6, MT-ATP6, NT5DC1, ORMDL2, ANKRD36C, RPL37, FAU, FTH1, RPL23A, NUDT19, HOXB7, UQCR11, INAFM2, MYC, PPP1R15A, FPGT, H4C2, LGALS3, MRPS16, IQGAP1, SUSD2, DDI2, RTRAF, EIF3A, EIF3E, CLPP, COIL, MT-CO2, SAMD4B, TXNDC12, TOMM22, EP400, ADTRP, TXNRD1, HSPA14, H2BC11, ATIC, ERH, PGBD2, IK, RBM22, TUBG1, BCCIP, CCN1, PPDPF, MAP1LC3B, TTC5, IL2RG, MESD, NDUFB2, SLC18B1, H4C4, PGP, LRPPRC, SMIM10, SRFBP1, SLCO5A1, H4C14, SMCHD1, KIDINS220, RPL24, NUCLEOLIN, LOC105369669, MAGEF1, H4C3, TNNC1, CSNK2A3, HSP90B1, CYSTM1, PIGM, MT-ATP8, PSMD7, GATA6, RAB10, POLR2G, RPA3, ICAM1, EIF3H, CXCL2, NFKBIA, PRADC1, MSX2, PA2G4, SBDS, FAM50A, H2BC26, MED28, EMP1, CDK4, IMP3, SMARCE1, FGG, RPS5, SARNP, LLPH, SOS1, ACAP3, GPRC5A, NDUFS1, RCC1L, PSMA7, SAP18, TOMM6, MT-CO1, TJP2, UNC119B, MARS2, SLC4A5, NDUFA8, RPL30, MAD2L1, UTP11, CDCA5, ERGIC2, TULP3, TSC22D1, POU2F3, ALG10, TTR, H3C12, ZNF90, H2AZ1, NMT1, MT-ND4, SELENOW, NIT2, ACOT7, UBALD2, POLR3K, WWC3, PNN, SIAH2, AKAP5, H2AC4, MFAP1, MAGOH, H2AC12, SERPINE1, COX11, MRPL54, TMEM123, IGF2, CLN6, HNRNPA0, MT-CYB, BRCC3, FBLN1, MRPS26, EFCAB14, NIPSNAP3A, TIMP2, STIMATE, RAB11B, COX8A, LEPROTL1, MT-ND1, ANXA5, ATP6V1G1, KLHL9, GTF2H4, LSM8, YAE1, IGF2BP2, CHCHD3, NDUFAF2, CCT6A, TMSB4X, KHDC4, CHD2, C3orf80, H4C1, H3C4, PHAX, SLC1A3, NECTIN2, FAM162A, RAPGEF5, TRIOBP, TENT5B, C3, DNAJC8, SNRPF, ATXN10, CSNK1G1, RCN1, RTF1, NOL9, CXCL3, MT-ND4L, PUM3, EEF1A1, TIMP3, RPS25, ZNF148, SLC25A15, NFE2L3, RPS11, TMED9, PDRG1, LCMT2, PSMB10, PLBD1, JTB, TMEM14A, RPL22, DDIT4L, LSM3, NDUFA1, HSPA9, RALBP1, RPL5, PSKH1, SEM1, ATP5PO, CISD1, H3C2, EEF1B2, EID3, EGR1, C8orf82, MMADHC, COMMD3, OPHN1, RTKN2, BCAM, TAF10, MT-ND2, SOWAHA, SHF, H4C5, NDUFB10, KDELR3, NDUFS3, PPP1CC, DUSP5, CRABP1, SMPD4, P2RY1, ENO1, CWC15, SPEN, H3C14, CLDN1, HPS6, WDR43, RBX1, GALM, MRPL15, PCBD2, BUB3, MMP7, ECHS1, INTS5, TMEM69, ESD, BHLHE40, RPS29, RPL36AL, MT-ND3, RAB22A, RAMAC, SACK1B, SRSF6, COA5, RPS4X, DFFA, RGS2, FANCF, FDX1, UQCRQ, LAMTOR1, RP2, CCDC167, ATXN7L3B, B4GALT5, AKIRIN2
Column: mmc3.xlsx-LM4hvsMV4h_common_DEGs-Common_DEGs_of_L_monocytogenes_infected_4h_and_MV_infected_4h_Caco-2_cells

Genes (414): LEPROTL1, COMMD3, TXNRD1, MAGOH, SRFBP1, LAMTOR1, DNAJC8, TRIR, TAF1D, COIL, SACK1B, H4C3, NDUFA8, TIMP2, MRPS6, UBE2Q1, TXNDC12, EIF5B, WDR43, SEM1, INAFM2, CDCA5, IGF2BP2, BUB3, TPR, TOMM6, FDX1, POLR2G, H4C12, CLIC4, CRABP1, EREG, SNAP29, SNRPF, CLPP, MMP10, RPS26, C8orf82, LCMT2, STIMATE, POLR3K, H4C2, CXCL2, IQGAP1, ANKRD36C, RAB7A, KDELR3, CSNK2A3, CHD2, GPRC5A, ACAP3, NECTIN2, MYO1E, RPS21, NDUFB2, RPS23, PA2G4, LMAN1, DUSP5, ATIC, SPEN, ATXN10, MT-ND4, FPGT, PPDPF, NDUFS3, MT-CO1, TUBG1, POU2F3, RPS27A, MOCS3, SIAH2, CDCA4, RTF1, TTR, ZNF90, PUM3, MRPS26, MMP7, ARFGEF2, TMPRSS4, CYSTM1, EIF3A, PGBD2, ZNF703, RBM22, OSER1, MT-ND3, KLHL9, RPL24, ABCF2, RALBP1, LOC105369669, EFCAB14, MRE11, BRCC3, RRAGA, SERPINE1, UQCR11, DHRS13, SPRN, APOD, ANP32B, EID3, CXCL8, COXFA4, SELENOW, CISD1, DFFA, RAB11B, TMEM203, ACOT7, WWC3, TMEM14A, H3C2, MRPL54, MT-ND1, PLBD1, H2AC12, GALM, LLPH, IL2RG, COA5, NT5DC1, FTH1, ORMDL2, CLPTM1L, AKAP5, GTF2H4, UNC119B, H2BC26, EIF3E, ESD, NPM3, PTGS2, MMP14, MPZL2, P2RY1, CSNK1G1, UQCRQ, ETV6, FAM50A, SLC1A3, LAGE3, ATP6V1G1, NOL9, H2AZ1, TMSB4X, ID1, AKIRIN2, GADD45GIP1, APLF, PERP, H4C8, LSM3, GABARAPL1, IMP3, B4GALT5, SMIM10, TTC5, MARS2, MCM5, PATZ1, DNTTIP2, H4C4, RPS10, FAH, RBM8A, TAF10, THAP11, EGR1, DNTTIP1, H3C7, NUCLEOLIN, RPS29, SBDS, SLC18B1, RPS5, RPS3A, GATA6, TMEM69, C3orf80, CCDC6, SF3B4, H3C14, RPL5, SMPD4, NDUFA1, SLC25A15, ATP2A2, IGF2, H3C4, C2orf72, PSMA2, H2BC11, PSMD8, H4C15, FAM162A, PRR11, PPP1R15A, MRPS16, CTSZ, SLC9D1, NFE2L3, SMCHD1, MUC13, FBLN1, ETFB, HPS6, PCBD2, TIMM50, RTKN2, RBX1, BCCIP, RAB10, TULP3, NIPSNAP3A, TOMM22, NDUFS1, HSPA1A, ZFP36, NFKBIA, PPID, MRPL22, COX8A, CWC15, RCN1, MT-ND4L, H3C12, MAK16, AGR2, SOS1, ARL14, MT-ND2, CCN1, PSKH1, KHDC4, MT-ND6, TNNC1, NMT1, HGH1, H2BC17, MAD2L1, LSM8, RPL36AL, PRADC1, GDI1, KANSL2, PTRHD1, RAPGEF5, YRDC, TRIAP1, C6orf132, MYC, MT-CYB, MT-ATP6, CDK4, LRPPRC, MT-ATP8, TSR2, SMARCE1, OPHN1, FGG, NDUFB10, AREG, RCC1L, RTRAF, HSP90B1, CHCHD3, ANXA5, MRPL3, HAPSTR1, HSPE1, H4C1, RGS2, SOWAHA, ADTRP, PGP, DRC8, BCAM, BRF2, PHAX, SHF, KLF3, CLN6, TCF20, ERH, NUDT19, SARNP, TOP1, GPS2, PIK3CA, SRSF6, MMADHC, UBALD2, CCT6A, SPCS3, YAE1, PRSS12, TIMP3, MAGEF1, MAT2A, ATP5PO, CYB5B, ZNF148, NDUFAF2, RPS25, SAP18, MFAP1, HSPA14, XPO6, EEF1A1, SLCO5A1, FANCF, AASDHPPT, H4C11, H2AC4, PSMG3, ACTL8, RPS4X, ENO1, ARID1A, BORCS7, RPL23A, TNPO2, DTD2, MMP1, NUP43, RPL22, COX11, EMC2, DDIT4L, BCDIN3D, SAMD4B, ALG10, RPA3, PSMA7, RPS11, RAMAC, IK, LGALS3, MT-ND5, PCNP, JTB, SLC4A5, GDF11, MRNIP, JUN, TRIOBP, RPL30, DDI2, PPP1CC, EMP1, MRPL15, CCDC167, HSPA9, RSL1D1, MELTF, TSC22D1, MAP1LC3B, ARF6, PSMD7, PNN, COX5B, TMEM123, TPP1, TENT5B, ERGIC2, KIDINS220, ANO9, RAB22A, ICAM1, HOXB7, HNRNPA0, SUSD2, MED28, TJP2, TRIP13, TMED9, CXCL3, UTP11, FAU, EIF3H, INTS5, PDRG1, NCOA7, GLUD2, CHMP4B, HSPA4, DDX10, MTLN, NIT2, PSMB10, CLDN1, ATXN7L3B, H4C5, ZFC3H1, BHLHE40, MESD, RP2, GAMT, PIGM, EP400, DSP, MSX2, MT-CO2, H4C14, IPO7, EEF1B2, NOPCHAP1, C3, ECHS1, RPL37, LSM12
Column: mmc3.xlsx-LM4hvsMV4h_common_DEGs-Unnamed_7

Genes (372): MRPS16, C12orf75, RPS27L, SPR, MRPL50, KHDC4, EIF5B, TIGD2, DRAP1, XTBD1, MRPL13, EIF5AL1, PRPF19, NDC80, SAC3D1, BRF2, COX7B, SLC39A3, UQCRFS1, PSMA7, RAMAC, SELENOW, TPM3, DHRS13, H3C4, GCHFR, CISD1, JMJD1C, RRM1, AASDHPPT, DTD2, CYB5R4, LCMT2, RCC1L, RPLP2, DRG1, COX5B, UTP18, LAMTOR1, TMEM14A, IMP3, YY1, ETFB, SELENOK, LAD1, CDK4, C1orf74, TRUB2, ATP6V0D1, H3C8, SOWAHB, ASF1B, CHMP4B, MYO10, MID1IP1, HGH1, FAM220A, POMP, PSMD14, COA5, NIPSNAP3A, MYC, MSRB1, RIDA, MRPS28, MARS2, NOL9, DNAJC30, SMIM20, H3C10, TUBA1C, NDUFAF8, SNRNP25, BICRA, SSTR1, SERPINE1, INIP, SARNP, PSMB4, HSPE1, PTS, FAABTP, NFE2L3, COX8A, UQCRC1, PNN, LOC105369669, SLC35F6, SF3B5, PRADC1, CLDN1, MARVELD1, SPINK1, CCDC167, MRPL38, UQCC2, NDUFA9, SLC4A5, NEDD8, H2BC11, MOCS3, TUSC2, H4C15, TCTA, ASCL2, VPS26B, AFP, H4C4, PNKD, BCCIP, GAMT, RAB32, SPEN, ACTL8, SNRPB, MRPL54, HPDL, ATXN7L3B, MRPL15, RPS21, RNF141, GULP1, APRT, PSMB10, UNC119B, PRSS12, ATP5MK, ID2, GGCX, RBPMS, ATP5PB, TAF1D, NTPCR, CCND2, CCZ1, FANCF, BDP1, H2BC13, POLR2I, ISX, HSPA14, POLR3K, C22orf39, CDKL5, NEU3, HOXC13, CENPB, ERRFI1, MRPS7, NDUFAF4, DHCR24, MYG1, LRRC47, SH3BGRL3, SSNA1, HINT2, H1-3, H2AZ1, RRP7A, H2BC9, RPS5, C2orf72, EEF1A1, NCOA6, POLR1C, ZFP36, H3C7, CNPY2, ATXN10, ATP5F1B, NOP53, MRPS17, NELFB, HNRNPA0, PSMA2, FADD, CDC20, TRIO, DESI1, TEX261, OSER1, UQCRQ, H3C6, PSMC2, H2AC15, TXNDC17, SPRYD4, POLR2C, COX6B1, H2AC12, MMADHC, NMT1, HPS6, H3C13, MRPL37, FTH1, THAP11, UBL4A, SEC61B, MTLN, FAH, MB21D2, TMEM258, JTB, ZYG11B, ALS2, POLR2G, ARPC2, ALKBH3, ZDHHC24, GMFB, RGS2, INTS5, PCNP, H2AC4, ACAA2, RPA1, NPM3, H3C2, RARS1, SLC25A15, KPNA2, ORMDL2, H4C2, COXFA4, MCM5, POLR2D, MRPS15, DGCR6L, DSP, NPLOC4, KBTBD6, PYGO2, MCM6, SENP3, MORN2, FZD4, LENG8, CCNB1, MRPL12, EXOSC5, H4C1, STMP1, RNASEH2C, UCP2, AREG, PNISR, CTPS1, TSLIG3B, FABP1, TTC5, PGAM4, IGF2BP2, DAD1, ZNHIT2, RTL6, PDCD2L, TSC22D1, MRPL41, ATP5PO, TXNRD1, RPS27A, PDRG1, H4C3, TACO1, NFKBIA, RRAGA, RPS10, ISG15, TOMM22, JAGN1, H4C11, NIT2, RPS29, H4C12, C9orf40, MRPS26, MAPK1, DNAL4, VPS33A, UBALD2, DUSP5, FZD2, SLC35A4, RPL9, ELAC1, EMP1, H4C14, UQCR11, PSKH1, NDUFB2, H4C8, EIF3D, TMEM203, CHCHD1, POU2F3, TRIAP1, PSMB1, NDUFS3, ATIC, MOCOS, TMSB4X, CLN6, PATZ1, B4GAT1, COA3, GTF3C6, CHD8, ATP6V1A, C3orf52, CRIPT, TMED9, FDX1, ECHS1, H2BC26, PLCB4, CDCA5, TMEM186, ACOT1, H4C16, GART, RPA3, MRPL19, C6orf132, GLUD2, TUBA1B, EID2, H2AC13, APOC3, SIX5, DOLK, GTF2H2C_2, UCHL1, ADH5, STT3B, NDUFA8, H3C12, POLE4, H1-2, IPO13, RPL39, H2AC16, DCAF7, GLO1, ZBED6, RNF187, PGP, SMG8, EIF3A, PPP1R15A, ERH, LAGE3, SAMM50, VAMP5, H3C15, MRPS23, PRIM1, PARS2, CHD2, GPRC5A, COMMD3, TRIP13, COPS9, RASL11A, GEMIN6, HOXB13, ABTB2, H2BC17, KBTBD7, TNFRSF11B, RBX1, YWHAQ
Column: mmc3.xlsx-Sheet2-Unnamed_1; mmc3.xlsx-Sheet2-Unnamed_7

Paper: PMC10023947
